Paper: PMC11733219
Gene lists read by software from the paper's tables and supplementary files (Rummagene). Names were converted to human gene symbols, whatever the organism studied; row order is not kept.

Column: 41419_2025_7334_MOESM1_ESM.pdf-10-Genes
Genes (6): APC, BRAF, KRAS, NRAS, PIK3CA, TP53
